Source: Rummagene, which extracts columns of genes from supplementary tables. Genes are given as human symbols even where the study used another organism, and not in the table's order.

Genes (185): ABCA12 AKT2 AKT3 BMP4 BMPR1A BRAF CASP3 CASP9 CCND1 CCNE1 CD109 CDK1 CEBPB CERS3 CLIC4 COL18A1 CSNK2A1 CSNK2A2 CSTA CTSE CTSV CXCL8 CYP19A1 DLX3 DSG1 DSP EDN2 EGFR ELF3 ELK1 EREG ERRFI1 EVPL FA2H FBXW7 FGFR1 FGFR2 FGFR3 FLG FN1 FOS FOXC1 FOXM1 FOXN1 FOXO1 FRS2 FYN GAB1 GAPDH GLI1 GRB10 GRB2 GRHL2 GUSB HBP1 HGF HOXA7 HPRT1 HRAS ID1 IGF1R IGFBP2 IGFBP4 IGFBP5 IGFBP6 IGFBP7 IKBKB IKBKE IL18 IL1R1 IL1R2 IL1RN IL24 IL36B IL36G IL36R IL6 IL6R IL6ST INSR IRF6 IRS1 ITGB5 JAK1 JUN KAZN KIT KLF4 KLF5 LATS1 LATS2 LRIG1 MACROH2A1 MAFG MAP2K2 MAP2K3 MAP2K4 MAP2K7 MAPK13 MAPK8 MAPKAPK2 MRAS MRTFA MSX2 MVK MYC MYH9 NCOA3 NFIB NFKB1 NFKBID NOTCH1 NR3C1 NUMA1 OVOL2 PDPK1 PIK3C2A PIK3CA PIK3CB PIK3R1 PIK3R2 PKN2 POU2F3 PPARA PPARD PRKACA PRKACB PRKAR1A PRKAR2A PRKCH PRKCI PTCH1 PTGS1 PTGS2 PXN RALB RASA1 RBL1 RBL2 RBM38 RND3 ROCK1 ROCK2 RRAS SAV1 SH3PXD2A SMAD7 SMARCA4 SOCS2 SOCS3 SOCS5 SOCS7 SOD2 SOS1 SOS2 SOX9 SPHK1 SPINK5 SRC SRSF6 STAT3 STK4 SULT2B1 SUV39H2 TGM1 TGM5 TNF TNFAIP6 TNFRSF1A TNFRSF1B TNFSF10 TOM1L1 TP53 TRAF2 TRAF6 TXNIP VDR VEGFA VEGFC YAP1 YWHAB YWHAG YWHAQ ZFP36 ZFP36L1
Column: mmc2.xls-Sheet0-2000-2023_QIAGEN_All_rights_reserved

Genes (38): AKT2 AKT3 CEBPB CSNK2A2 CXCL8 ELK1 FOS IKBKB IKBKE IL18 IL1R2 IL1RN IL36B IL36G IL36R IL6 IL6R IL6ST JUN MAP2K2 MAP2K4 MAPK13 MRAS NFKB1 NFKBID PIK3C2A PIK3CB RALB RRAS SOS1 SOS2 STAT3 TNF TNFAIP6 TNFRSF1A TNFRSF1B TRAF6 VEGFA
Column: mmc3.xls-Sheet0-2000-2023_QIAGEN_All_rights_reserved

Genes (24): FOS IKBKB IKBKE IL18 IL1R2 IL1RN IL36B IL36G IL36R INSR JUN MAP2K2 MRAS NFKB1 NFKBID PPARD RALB RRAS SOS1 SOS2 TNF TNFRSF1A TNFRSF1B TRAF6
Column: mmc4.xls-Sheet0-2000-2023_QIAGEN_All_rights_reserved

Genes (11): KIT MAP2K2 MRAS PIK3C2A PIK3CB PRKACA RALB RRAS SOS1 SOS2 SRC
Column: mmc5.xls-Sheet0-2000-2023_QIAGEN_All_rights_reserved

Paper: PMC10848142
